Source: Rummagene, which extracts columns of genes from supplementary tables. Genes are given as human symbols even where the study used another organism, and not in the table's order.

Genes (18): ARG1, CD274, CD276, CD4, CD68, CD8A, CTLA4, GAPDH, GZMB, HAVCR2, IDO1, LAG3, NCAM1, PTPRC, SMN1, STING1, TNFRSF18, VSIR
Column: NIHMS1967122-supplement-1.pdf-0-Target_name

Genes (5): CD276, CD68, HAVCR2, SMN1, STING1
Column: NIHMS1967122-supplement-1.pdf-2-PD-L1

Genes (5): CD68, CTLA4, LAG3, TNFRSF18, VSIR
Column: NIHMS1967122-supplement-1.pdf-2-PD-L1_1

Genes (6): CD68, CTLA4, HAVCR2, IDO1, LAG3, TNFRSF18
Column: NIHMS1967122-supplement-1.pdf-2-CD8

Genes (5): CD68, CTLA4, HAVCR2, NCAM1, TNFRSF18
Column: NIHMS1967122-supplement-1.pdf-2-VISTA

Genes (5): CD274, CD68, CTLA4, HAVCR2, NCAM1
Column: NIHMS1967122-supplement-1.pdf-2-CD11c_1

Genes (5): ARG1, CD276, LAG3, SMN1, STING1
Column: NIHMS1967122-supplement-1.pdf-3-PD-1

Genes (8): CD4, CD68, CD8A, HAVCR2, IDO1, LAG3, STING1, TNFRSF18
Column: NIHMS1967122-supplement-1.pdf-8-VISTA

Genes (9): ARG1, CD4, CD68, CTLA4, IDO1, PTPRC, STING1, TNFRSF18, VSIR
Column: NIHMS1967122-supplement-1.pdf-8-CD8

Genes (8): CD4, CD68, CD8A, CTLA4, IDO1, LAG3, TNFRSF18, VSIR
Column: NIHMS1967122-supplement-1.pdf-8-CD3

Genes (9): CD4, CD68, CD8A, GZMB, IDO1, NCAM1, STING1, TNFRSF18, VSIR
Column: NIHMS1967122-supplement-1.pdf-8-CD45_1

Genes (5): ARG1, IDO1, STING1, TNFRSF18, VSIR
Column: NIHMS1967122-supplement-1.pdf-9-OX40L

Paper: PMC11996204
